Paper: PMC6258254
Source: Rummagene, which extracts columns of genes from supplementary tables. Genes are given as human symbols even where the study used another organism, and not in the table's order.

Column: 12967_2018_1707_MOESM2_ESM.xlsx-Table_S2_txt-Additional_file_2_Table_S2
Caption: also negatively correlated with AJCC tumor staging rules, including T stage (r = − 0.**2**)  Additional file 2. Log-rank P values of genes in blue module
Genes (34): ABAT ACAT1 ACSM5 ALDH2 ALDH6A1 ALDH8A1 C1RL C6 C8A C8B CBR4 CDC37L1 EHHADH ENPEP F9 FGA FGB FGG HAO1 HPX HSD17B6 IVD MAT1A MTHFD1 PLG PON1 RDH16 RIDA SERPINA10 SLC27A5 STARD5 STEAP3 TCF3 YEATS2

Column: 12967_2018_1707_MOESM1_ESM.xlsx-mRNAnew-Additional_file_1_Table_S1
Caption: A total of 985 DEGs were discovered by bioinformatics analysis, including 5**1**  Additional file 1. 985 differentially expressed genes in HCC
Genes (984): AACS ABAT ABCC10 ABCC4 ABCC5 ABCC9 ABCD1 ABHD6 ABLIM3 ACAA1 ACAA2 ACACB ACADM ACADS ACADSB ACAT1 ACKR5 ACLY ACSL1 ACSL4 ACSM3 ACSM5 ACYP1 ADAMTS1 ADAMTS13 ADCY6 ADGRA3 ADGRG6 ADH1A ADH1B ADH1C ADH6 ADK ADM AFM AFP AGL AGTR1 AGXT AKR1B10 AKR1C2 AKR1C3 AKR1D1 AKR7A3 ALAS1 ALB ALDH1B1 ALDH2 ALDH4A1 ALDH6A1 ALDH8A1 ALDOA ALDOB ALPL AMN ANG ANGPTL3 ANK3 ANO1 ANXA10 ANXA2 AOX1 APCS APOA1 APOBEC3B APOC3 APOL6 AQP3 AR ARG1 ARHGEF11 ARHGEF2 ARHGEF26 ARID3A ARL2 ART4 ASPA ASPH ASPM ASPSCR1 ASRGL1 ASS1 ATAD2 ATF3 ATF5 ATP6V1C1 AURKA AXL AZGP1 B9D1 BARD1 BCAM BCAT1 BCHE BCKDHB BDH2 BGN BHLHE40 BHMT BICDL1 BIRC5 BLM BLVRA BSG BUB1B C1QB C1QTNF1 C1QTNF3 C1R C1RL C1S C5AR1 C6 C8A C8B CA12 CA2 CACYBP CAD CAMK2B CAPG CAT CBFA2T2 CBR4 CCDC28B CCDC93 CCHCR1 CCL2 CCL20 CCL4 CCN1 CCNA2 CCNB1 CCNB2 CCNE1 CCNE2 CCNF CCR1 CCT3 CD14 CD160 CD163 CD1D CD24 CD244 CD300A CD34 CD4 CD5L CD69 CDA CDC20 CDC25B CDC37L1 CDC7 CDCA3 CDCA4 CDHR2 CDK1 CDKN2A CDKN2C CDKN3 CEACAM3 CENPF CENPU CENPX CEP250 CETP CFI CHAF1A CHEK2 CHKA CHML CHN1 CHST7 CIB2 CISH CITED2 CKAP2 CKAP4 CKB CKLF CKS1B CKS2 CLDN15 CLEC1B CLK2 CLN3 CLTCL1 CNGA1 CNIH4 COG2 COL15A1 COL1A1 COL1A2 COL4A1 COL4A2 COL5A3 COL7A1 COLEC11 COXFA4L2 CP CPAP CPE CPEB3 CPED1 CPN2 CPS1 CPT2 CRHBP CRISPLD2 CSF1R CTBS CTSK CTSV CUEDC1 CUL7 CXCL12 CXCL2 CXCR2 CYP1A2 CYP2A6 CYP2B6 CYP2C18 CYP2C19 CYP2C8 CYP2C9 CYP2E1 CYP2J2 CYP39A1 CYP3A4 CYP3A43 CYP4A11 CYP4F2 DAPK2 DBN1 DCAF13 DCN DDX39A DENND4B DHODH DHX34 DLC1 DLG5 DMD DNA2 DNAJC12 DNASE1L3 DNMT1 DNMT3A DONSON DPT DPYS DSCC1 DSE DSN1 DSTYK DTNA DTYMK DUSP1 DUSP10 DUSP5 DUSP6 DVL2 E2F1 ECHS1 ECM1 ECT2 EDNRB EEF1A2 EFNA4 EGR1 EGR2 EHD3 EHHADH EHMT2 ELL3 ENAH ENO3 ENPEP ENTREP3 EPB41L4B EPHA2 EPHX2 EPPK1 ERLIN1 ESPL1 ESR1 ETFDH ETS2 ETV4 EXOSC4 EXPH5 EZH2 F11 F13A1 F8 F9 FABP4 FABP5 FAHD2A FAM13A FAM149A FAM50A FANCA FANCG FANCI FASN FBP1 FBXL6 FCGBP FCGR2B FCN1 FCN2 FCN3 FEN1 FERMT2 FEZ1 FGA FGB FGF13 FGG FGL1 FGL2 FHL1 FHL2 FLAD1 FLNC FMO3 FNDC4 FOS FOSB FOXM1 FOXO1 FPR1 FRMD4B FRZB FTCD FXN FXYD1 FZD6 G0S2 G6PD GABARAPL1 GADD45B GADD45G GAL3ST1 GALNT10 GAREM1 GBP2 GC GCDH GCGR GCH1 GCKR GDF2 GGH GGT5 GHR GINS1 GINS2 GIPC2 GLA GLS GLS2 GLUL GLYAT GMNN GNAZ GNB1L GNE GNMT GOLM1 GPAA1 GPC3 GPD1 GPHN GPR65 GPSM2 GRAMD1C GRHPR GSPT2 GSTA4 GSTM1 GSTM5 GSTZ1 GTF2IRD1 GTPBP2 GTSE1 H1-2 H2AC14 H2AC18 H2AC25 H2AX H2AZ1 H2BC12 H2BC12L H2BC9 HAAO HABP2 HAMP HAO1 HAO2 HBB HDAC11 HDAC4 HELLS HERC5 HEY1 HGF HGFAC HGH1 HIC2 HIVEP1 HK2 HK3 HKDC1 HMGA1 HMGB2 HMGCL HMGCS2 HMMR HMOX1 HOMER3 HOPX HP HPS5 HPX HRAS HRG HS3ST3B1 HSD17B6 HSP90AB1 HSPB1 HSPB8 ID2 IDUA IER2 IFIT1 IGF1 IGF2BP2 IGFALS IGFBP3 IGFBP4 IGSF3 IL18R1 IL1B IL1RAP IL2RB IL33 ILF2 INTS8 IRAK1 IRF8 ITGA6 ITGA9 ITIH1 IVD JAG2 JRK JUN JUNB KAT2A KAZN KCND3 KCNJ15 KDELR3 KDM8 KHDC4 KIAA0040 KIF14 KIF20B KIF2C KIF4A KIFC1 KITLG KLC2 KLF10 KLF11 KLF4 KLF6 KLKB1 KLRD1 KMO KNTC1 KPNA2 LAGE3 LAMA3 LAMC1 LAPTM4B LCAT LCN2 LDLR LECT2 LEF1 LGALS4 LIFR LIG1 LILRA2 LILRB1 LILRB5 LIMK2 LIN37 LIPG LMNB1 LMNB2 LOXL2 LPA LPCAT1 LRRC1 LRRC14 LSM4 LTBP2 LY6E LYVE1 LYZ MACROH2A2 MAD2L1 MAFG MAN1A1 MAN1C1 MANF MAP1B MAP2 MAP2K1 MAPK13 MARCO MASP1 MAST2 MAT1A MBL2 MBNL2 MCAM MCC MCL1 MCM2 MCM3 MCM4 MCM5 MCM6 MCM7 MCTP1 MDK MECOM MELK MFAP2 MFSD6 MICAL1 MICB MKI67 MLLT11 MLYCD MMP11 MMP9 MMUT MOGAT2 MPC1 MPDZ MPPED1 MRAS MRC1 MS4A6A MSH2 MSRA MT1E MT1F MT1G MT1H MT1HL1 MT1M MT1X MT2A MTHFD1 MTMR11 MTTP MUC13 MXD3 MXRA5 MYBL2 MYC MYO19 N4BP2L1 NAA10 NAA40 NAAA NAMPT NARF NAT1 NAT9 NAV3 NCAPD2 NCAPG NCAPG2 NCOR1 NDC80 NDRG1 NDRG2 NDRG3 NEB NECAB3 NEK2 NES NEU1 NFIL3 NIPAL2 NMB NME1 NNMT NOL12 NOTCH3 NQO1 NR0B2 NR1I2 NR3C2 NR4A1 NR4A2 NR4A3 NR6A1 NRBF2 NTAQ1 NTF3 NUDT1 NUPR1 NUSAP1 NVL OAS2 OGDHL OLFML2A OLFML3 ORC6 ORM1 OSBPL3 OSGIN1 OTC OXLD1 P2RY13 P4HA2 PABPC1 PABPC3 PACC1 PAFAH1B3 PAIP2B PAQR4 PBLD PCDH17 PCK2 PCNA PDE2A PDGFA PDGFRB PDK4 PDLIM5 PDZK1IP1 PEA15 PEG10 PELI2 PEMT PFKP PGM1 PGP PHGDH PHLDA1 PIAS3 PIEZO2 PIGC PIK3C2G PIK3R2 PIR PKM PKMYT1 PLA2G4C PLA2G6 PLAC8 PLAU PLCB1 PLCG1 PLG PLIN1 PLIN2 PLK3 PLOD3 PLP2 PLPP3 PLPPR1 PLSCR4 PLVAP PLXNA1 PLXNC1 PNRC1 PODXL POLA2 POLD1 POLE2 POLG2 PON1 PON3 PPOX PPP1R1A PRC1 PRELP PRG4 PRIM1 PRKAA2 PRKCB PROS1 PROZ PRPF3 PRSS3 PSMC3IP PSMD4 PSPH PTCRA PTGS2 PTH1R PTP4A3 PTPN14 PTTG1 PXDC1 PXMP2 PYCR1 PYGB PZP QDPR RACGAP1 RAD51AP1 RAD9A RAMP1 RAP2A RARRES1 RBM3 RBMS3 RCAN1 RCL1 RDH16 RECQL4 RFC3 RFC4 RFX5 RFXANK RGN RGS5 RHBDF2 RHBG RHOB RIDA RIPK4 RNASEH2A RND3 RNF125 RNF43 ROBO1 RPL8 RRAGD RRM2 RTN2 RUSC1 S100A10 S100A8 S100P SAC3D1 SALL2 SARDH SATB1 SBF1 SCAMP3 SCARA3 SCGN SCP2 SCRIB SEC24B SEMA3F SEMA3G SERPINA1 SERPINA10 SERPINA3 SERPINA4 SERPINB8 SERPINB9 SERPINE2 SERPINF2 SERPING1 SERPINH1 SERPINI1 SF3B4 SFI1 SFN SGK1 SHARPIN SHMT1 SIGLEC1 SIGLEC15 SIGLEC7 SIPA1L3 SIRT7 SKAP1 SLC10A1 SLC16A2 SLC19A3 SLC1A1 SLC1A3 SLC22A1 SLC26A2 SLC27A2 SLC27A5 SLC28A1 SLC2A1 SLC2A2 SLC2A6 SLC35D1 SLC36A1 SLC38A2 SLC38A4 SLC38A6 SLC39A14 SLC3A1 SLC46A3 SLC4A4 SLC50A1 SLC52A2 SLC6A12 SLC6A8 SLC75A1 SLC7A2 SLC7A6 SLC7A8 SLC9D1 SLCO1B1 SLCO1B3 SMC4 SMG5 SMIM14 SMYD2 SMYD3 SNAI2 SNCAIP SNRPB SNRPD2 SNRPE SNX15 SOCS2 SOCS3 SOCS7 SORL1 SORT1 SOWAHC SOX12 SOX4 SOX9 SPAG4 SPAG5 SPARCL1 SPART SPATS2 SPDL1 SPDYE2 SPINK1 SPP1 SPP2 SPRY2 SPTBN2 SQLE SQSTM1 SRC SRD5A1 SRD5A2 SRGN SRPX SSR2 ST3GAL6 STAB1 STAB2 STARD5 STC1 STEAP3 STEAP4 STIL STK39 STMN1 STXBP6 SUCLG2 SUCO SULF1 SULT1A1 SULT1C2 SULT1E1 SULT2A1 SYNE1 SYNGR1 TACC3 TACSTD2 TARBP1 TAT TBC1D16 TBC1D31 TBCE TBXA2R TCF3 TCOF1 TDO2 TEK TENT5A TENT5C TERT TESC TGFBR3 THBD THBS1 THBS4 THY1 TK1 TKFC TKT TLR3 TLR4 TM6SF2 TMED3 TMEM106C TMEM184B TMEM45A TMEM47 TMPRSS2 TMSB10 TNFSF4 TOP2A TP53I3 TPM2 TPX2 TRAF5 TREM2 TRIB1 TRIM16 TROAP TSPAN15 TSPAN7 TSPAN8 TTC13 TTLL4 TTR TUBA1B TUBA4B TUBB3 TUBG1 TXNRD1 TYMS UBAP2L UBE2C UBE2S UGP2 UNC119B UNKL USP21 VNN1 VPS28 VPS45 VPS72 VSIG4 VWF WFDC1 WFS1 WHRN XDH YEATS2 ZC2HC1C ZC3H3 ZCCHC24 ZEB2 ZFP36 ZFP36L1 ZG16 ZKSCAN3 ZNF219 ZNF468 ZNF512B ZNF580 ZNF692 ZNF696 ZNF7 ZNF85 ZNF93 ZSCAN16 ZSCAN2 ZSCAN31 ZSCAN9 ZWINT
